Paper: PMC6691242
Gene lists read by software from the paper's tables and supplementary files (Rummagene). Names were converted to human gene symbols, whatever the organism studied; row order is not kept.

Column: mmr-20-03-2597.nxml--Gene
Caption: degree of connectivity ≥5. The degrees of connectivity of all nodes are shown in **Table III**  Connectivity degree of each node in the PPI networkCHL1TRHDENPPCSERPINI2REG3ARENBPARG2IL13RA2IFNA6CH25HMT2AMT1GSLC6A1C6INHBBKCNQ1KCNE1LAURKATPX2DPYSL3
Genes (20): ALB, ANPEP, C3, CAD, CCL2, CCN2, CEL, CPB1, FASN, IGFBP3, KLK1, LPAR3, LYZ, NPY, PRSS3, REN, SERPINA3, SERPING1, SPP1, TLR4

Column: mmr-20-03-2597.nxml--Gene_1
Genes (20): CLPS, DEFB1, EDN3, ERRFI1, F2RL3, HTRA2, INHBE, LDHAL6A, LY96, MDFIC, MMP7, PCK1, PROM1, REG1A, SERPINA4, SLC2A2, SNAP25, STX1A, SYT1, TLR9

Column: mmr-20-03-2597.nxml--Gene_2
Genes (20): ALDH1A3, C1R, C9, CETP, CPA2, CYP21A2, ESM1, GALNT14, GPR45, HHATL, INHBA, KCNH8, MC3R, PLA1A, PYDC1, REG1B, SERPINA5, SV2B, THBS2, TYROBP

Column: mmr-20-03-2597.nxml--Gene_3
Genes (20): ARG2, AURKA, C6, CH25H, CHL1, DPYSL3, IFNA6, IL13RA2, INHBB, KCNE5, KCNQ1, MT1G, MT2A, NPPC, REG3A, RENBP, SERPINI2, SLC6A1, TPX2, TRHDE
